Paper: PMC5400362
Gene lists read by software from the paper's tables and supplementary files (Rummagene). Names were converted to human gene symbols, whatever the organism studied; row order is not kept.

Column: v1.xml-Table_3-Gene
Genes (6): ENPP4, EYA3, MOB3B, PHACTR4, RHOBTB2, UBE2G1
